Paper: PMC8192578
Gene lists read by software from the paper's tables and supplementary files (Rummagene). Names were converted to human gene symbols, whatever the organism studied; row order is not kept.

Column: 41467_2021_23472_MOESM4_ESM.xlsx-DEG_C1_vs_HV-DEG_C1_101_vs_HV_330_FDR_0_05_FC_1_5
Caption: false discovery rate (FDR) adjusted p-value ≤ 0.05 and absolute fold change (FC) ≥ **1**  Supplementary Data 1
Genes (246): ABCA1, ABCB1, ACOT9, ADAR, ADM, AGRN, AIM2, ANKRD22, ANXA3, AP5B1, APOBEC3A, APOBEC3B, APOL1, APOL2, APOL6, ASPRV1, ATF3, BATF2, BCL2A1, BLVRA, BST2, C10orf105, C14orf132, C1QA, C1QB, C2, C3AR1, CALHM6, CARD16, CASP1, CASP5, CCL2, CCR1, CD274, CD300E, CD38, CDKN1A, CDKN1C, CEACAM1, CFB, CHMP5, CIMAP1B, CLEC12A, CLEC2B, CLEC4D, CLEC7A, CMPK2, CMTR1, COL6A2, CSRNP1, CTSL, CXCL10, CXCL11, CYSLTR1, DAPP1, DDX60, DDX60L, DEFA1B, DEFA3, DHRS9, DHX58, DOCK4, DRAP1, DSC1, DTX3L, DYNLT1, EIF2AK2, EPHB2, EPSTI1, ETV7, EXOC3L1, FAM8A1, FANCA, FBXO6, FCGBP, FCGR1A, FCGR3B, FEZ1, FFAR2, FFAR3, FMNL2, FRMD3, GALM, GBP1, GBP2, GBP3, GBP4, GBP5, GBP6, GCH1, GRAMD1B, GTPBP2, H4C8, HELZ2, HERC5, HERC6, HES4, HESX1, HP, HSH2D, HSPA6, IDO1, IFI16, IFI27, IFI30, IFI35, IFI44, IFI44L, IFI6, IFIH1, IFIT1, IFIT2, IFIT3, IFIT5, IFITM1, IFITM3, IFT56, IL1RN, IRF7, IRF9, ISG15, ISG20, JUP, KCNJ15, KIAA1958, KLHDC7B, KLHDC8B, KLRB1, KLRF1, KPTN, LAMP3, LAP3, LGALS3BP, LGALS9, LHFPL2, LMO2, LRRN3, LTF, LY6E, LYSMD2, MAFB, MKI67, MMP8, MOV10, MS4A4A, MSR1, MT2A, MX1, MX2, MYOF, NAGK, NAPA, NEXN, NMI, NOD2, NRCAM, NT5C3A, NTNG2, NUB1, OAS1, OAS2, OAS3, OASL, OTOF, PARP10, PARP12, PARP14, PARP9, PDCD1LG2, PHF11, PIK3AP1, PLSCR1, PML, PNPT1, PRRG4, PSMB9, PSME2, REC8, RHBDF2, RIGI, RNASE2, RNF213, RRM2, RSAD2, RSPH9, RTP4, RUFY4, SAMD4A, SAMD9, SAMD9L, SAT1, SCO2, SECTM1, SERPING1, SHFL, SHISA5, SIGLEC1, SIGLEC14, SIGLEC5, SLC16A10, SLC26A8, SLC4A10, SP100, SP110, SP140, SPATS2L, SRGAP2, STAT1, STAT2, TAP1, TAP2, TASL, TCN2, TDRD7, TENT5A, TIMM10, TLR7, TMEM123, TMEM140, TMEM176B, TNFAIP6, TNFSF10, TNFSF13B, TOR1B, TRAFD1, TRANK1, TREX1, TRIM14, TRIM21, TRIM22, TRIM25, TRIM38, TRIM5, TRIM6, TRIM69, TTC21A, TYMP, UBE2L6, UNC93B1, USP18, WARS1, XAF1, ZBP1, ZCCHC2, ZNF496, ZNFX1

Column: 41467_2021_23472_MOESM4_ESM.xlsx-DEG_C3_vs_HV-DEG_C3_88_vs_HV_330_FDR_0_05_FC_1_5
Caption: false discovery rate (FDR) adjusted p-value ≤ 0.05 and absolute fold change (FC) ≥ **1**  Supplementary Data 1
Genes (216): ABTB1, ADGRE3, ADGRG3, AGRN, ALAS2, ALOX15, ALPL, AMPD2, AOC2, AOC3, APOL6, ARAP3, ARG1, ATF3, BAIAP3, BASP1, BATF2, BCL6, BLVRA, BST2, C2, C4BPA, C5AR2, CA4, CCL2, CCNJL, CCR1, CD177, CD300E, CD38, CHI3L1, CIMAP1B, CLC, CMPK2, CMTM2, CMTR1, CNTNAP3, CSF3R, CTSL, CXCL10, CXCL11, CYP4F3, DAAM2, DAPK2, DDX60, DDX60L, DGAT2, DHX58, DMTN, DTX3L, EIF2AK2, ELAPOR1, EPB42, EPHB2, EPHB4, EPSTI1, ETV7, FBXO6, FCRL5, FKBP8, FOLR3, GBP1, GBP4, GBP5, GYPC, HBA1, HBA2, HBB, HBG1, HBG2, HELZ2, HERC5, HERC6, HESX1, ICAM3, IFI16, IFI27, IFI35, IFI44, IFI44L, IFI6, IFIH1, IFIT1, IFIT2, IFIT3, IFIT5, IFITM3, IGF1R, IGLL5, IL1R2, IL1RAP, IMPA2, INKA2, IRF7, IRS2, ISG15, ITGB4, JCHAIN, JUP, KIAA1958, KLHDC7B, KMO, KREMEN1, KRT1, LAMP3, LAP3, LGALS3BP, LGALS9, LMTK1, LPAR2, LRG1, LRRC4, LY6E, MACROD2, MAFB, MANSC1, MGAM, MKI67, MME, MMP25, MMP9, MOV10, MPZL1, MPZL3, MS4A4A, MSR1, MT2A, MX1, MX2, MYOF, MZB1, NEXN, NIBAN1, NT5C3A, OAS1, OAS2, OAS3, OASL, OR2W3, ORM1, OSBP2, OTOF, OXER1, PADI2, PALM2AKAP2, PANX2, PARP12, PARP14, PARP9, PAX5, PDZK1IP1, PGLYRP1, PHOSPHO1, PI3, PLIN5, PLSCR1, PML, PNPT1, PROK2, PRSS33, PYGL, RCN3, RFLNB, RFX2, RIGI, RNF213, RRM2, RSAD2, RTP4, S100A12, S100P, SAMD4A, SAMD9, SAMD9L, SCO2, SELENBP1, SERPING1, SIGLEC1, SLC11A1, SLC25A37, SLC25A39, SLC45A4, SLC4A1, SLC6A8, SLPI, SNCA, SORL1, SPATS2L, STAP1, STAT1, STAT2, TCL1A, TCN2, TDRD7, TGM3, THBD, TIGD3, TLR7, TMEM123, TNFRSF10C, TNFRSF17, TNFSF10, TOR1B, TP53INP2, TRIM22, TRIM5, TRIM6, TTC21A, TXNDC5, UBE2L6, USP18, VWCE, WLS, XAF1, ZBP1, ZCCHC2

Column: 41467_2021_23472_MOESM4_ESM.xlsx-DEG_C4_vs_HV-DEG_C4_38_vs_HV_330_FDR_0_05_FC_1_5
Caption: false discovery rate (FDR) adjusted p-value ≤ 0.05 and absolute fold change (FC) ≥ **1**  Supplementary Data 1
Genes (1448): ABAT, ABCA1, ABCA13, ABCA7, ABCB1, ABCC5, ABCD2, ABCG1, ABHD2, ABHD3, ABHD5, ABLIM1, ABTB1, ACOX1, ACP3, ACSL1, ACSL4, ACTN1, ACVR1B, ACVR2B, ADAM19, ADAM8, ADAM9, ADAMTS2, ADAMTSL4, ADAR, ADCY4, ADD2, ADGRE2, ADGRE3, ADGRG3, ADM, ADORA3, AFF1, AFF3, AGER, AGFG1, AGO4, AGTPBP1, AGTRAP, AIM2, AK5, AKIRIN2, ALAS2, ALOX15, ALOX15B, ALOX5, ALOX5AP, ALPK1, ALPL, AMIGO1, AMN1, AMPH, ANK3, ANKRD13A, ANKRD13D, ANKRD22, ANKRD34B, ANKS1A, ANPEP, ANXA3, AOC2, AOC3, AP5B1, APAF1, APBB1, APBB1IP, APMAP, APOBEC3A, APOBEC3B, APOBR, APOL1, APOL2, AQP3, AQP9, ARAP1, ARAP3, ARFIP1, ARG1, ARHGAP19, ARHGAP26, ARHGAP27, ARHGAP9, ARHGEF11, ARHGEF40, ARID3A, ARL11, ARL4C, ARRB2, ARRDC3, ARSA, ARSG, ASAH1, ASAP1, ASPH, ASPRV1, ATG16L2, ATG2A, ATOSB, ATP11A, ATP2C2, ATP6V0B, ATP6V0D1, ATP6V0E2, ATP6V1A, ATP6V1B2, ATP8B2, ATP9A, ATXN1, AUTS2, AVIL, AXIN2, B3GNT5, B3GNT8, B4GALT5, BACH1, BACH2, BANK1, BASP1, BATF2, BAZ1A, BAZ2B, BCAT1, BCL11B, BCL2, BCL2A1, BCL3, BCL6, BCL7A, BCL9L, BEND7, BEST1, BEX2, BICDL2, BIN2, BLTP3B, BMX, BOD1L1, BPI, BRCA1, BRI3, BRWD3, BST1, BTN2A1, BTNL8, C10orf105, C12orf57, C19orf38, C1RL, C3AR1, C3orf62, C4BPA, C5AR1, C5AR2, C9orf72, CA1, CA4, CAB39, CACNA1E, CACUL1, CADM4, CAMK4, CAMKK1, CAMKK2, CAMP, CANT1, CAP1, CAPZA2, CARD11, CARD16, CARD6, CARD8, CARS2, CASC3, CASP1, CASP4, CASP5, CASS4, CBL, CBS, CCDC125, CCDC17, CCDC71L, CCDC88B, CCNDBP1, CCNJL, CCPG1, CCR1, CCR6, CCR7, CD160, CD163, CD177, CD2, CD22, CD247, CD248, CD27, CD274, CD28, CD300A, CD3D, CD3E, CD3G, CD40LG, CD46, CD5, CD53, CD55, CD58, CD6, CD63, CD7, CD79A, CD79B, CD8B, CD93, CD96, CDA, CDC25B, CDC42EP3, CDC42SE1, CDK14, CDK5R1, CDKN2D, CDR2, CEACAM1, CEACAM3, CEACAM4, CEACAM6, CEACAM8, CEBPB, CEBPD, CELF2, CEP19, CEP63, CFAP58, CFAP92, CFLAR, CFP, CHI3L1, CHIC2, CHIT1, CHMP2A, CHMP5, CHPT1, CHST11, CHST15, CHSY1, CIMAP1B, CIRSR, CKAP4, CKLF, CLDN9, CLEC18A, CLEC2B, CLEC4D, CLEC4E, CLEC5A, CLEC7A, CLIC1, CLTCL1, CMPK2, CMTM1, CMTM2, CMTM6, CNEP1R1, CNN2, CNTNAP2, CNTNAP3, COBLL1, COL18A1, COL5A3, COL7A1, COL9A2, COL9A3, COP1, CPD, CPEB2, CPEB4, CPNE2, CPPED1, CPQ, CPT1B, CR1, CR2, CREB5, CREBBP, CREBRF, CRIP2, CRISP3, CRISPLD2, CSAD, CSF2RA, CSF2RB, CSF3R, CSGALNACT2, CSRNP1, CSTA, CTBS, CTSD, CUEDC1, CXCL1, CXCL16, CXCR1, CXCR2, CXCR3, CXCR5, CXCR6, CYB5R4, CYBC1, CYP4F3, CYRIA, CYRIB, CYSTM1, CYTH4, DAAM2, DAPK2, DAPP1, DDAH2, DDIT3, DDX60, DDX60L, DEF8, DEFA1, DEFA1B, DEFA3, DEFA4, DENND10, DENND11, DENND3, DENND5A, DGAT2, DGLUCY, DHRS12, DHRS13, DHRS3, DHRS9, DHX34, DICER1, DIP2B, DNAAF11, DNAJC25, DNAJC3, DNTTIP1, DOCK4, DOCK5, DOCK9, DOK3, DPEP2, DPEP3, DPP4, DPY19L3, DRAM1, DRC2, DRC8, DSC2, DTX3L, DUSP1, DYNLT1, DYRK2, DYSF, E2F3, ECE1, ECHDC3, EDAR, EEF1B2, EEF1G, EEIG1, EFCAB12, EGLN1, EIF2AK2, EIF4E3, ELAPOR1, ELL, ENTPD1, EPAS1, EPHA4, EPHB1, EPHB4, EPHX2, EPSTI1, ERGIC1, ERLIN1, ETS1, ETS2, ETV6, ETV7, EVI2B, EXOC6, EXTL3, F11R, F2RL1, F5, FAM53C, FAM8A1, FANCA, FAR1, FAR2, FAS, FBL, FBXL13, FBXL16, FBXL20, FBXL5, FBXO6, FCAR, FCER1A, FCER1G, FCER2, FCGBP, FCGR1A, FCGR2A, FCGR2C, FCGR3A, FCGR3B, FCGRT, FCHO2, FCMR, FCRLA, FES, FFAR2, FGD3, FGD4, FGF13, FGR, FHDC1, FHIP1B, FHIP2A, FKBP5, FKBP9, FLOT1, FLOT2, FLT3, FLT3LG, FMNL1, FNDC3B, FNIP1, FOLR3, FOS, FOSL2, FOXO3, FPR1, FPR2, FRAT1, FRAT2, FRMD3, FRY, FTH1, FTL, FURIN, FUT7, G6PD, GAB1, GAB2, GABARAPL1, GADD45A, GALNS, GALNT14, GALNT3, GAPT, GAS7, GATA3, GBA1, GBP1, GBP2, GBP5, GBP6, GCA, GCNT4, GCSAM, GDE1, GDPD3, GK, GLIPR2, GLRX, GLT1D1, GLUL, GMFG, GMIP, GNAQ, GNB2, GNB4, GNG10, GNLY, GNS, GPA33, GPR141, GPR160, GPR18, GPR183, GPR27, GPR84, GPRASP1, GPSM2, GPSM3, GRAMD1A, GRAP, GRB10, GRINA, GRN, GSN, GYG1, GZMA, GZMK, GZMM, H2AC19, H2AC6, H2BC12, H2BC18, H2BC21, H2BC5, H3-3A, H3-3B, H3C4, H4C8, HABP4, HACD4, HAL, HAPSTR1, HAUS4, HBB, HCAR2, HCAR3, HCK, HCLS1, HDAC4, HEBP2, HECW2, HELZ2, HERC5, HGF, HIF1A, HIP1, HIPK3, HK2, HK3, HLX, HMGB2, HNRNPA1L3, HOOK1, HOPX, HP, HPCAL4, HRH2, HSD17B11, HSDL2, HSH2D, HSPA1A, HSPA6, HTATIP2, HYCC2, ICAM3, ICOS, ID3, IER3, IFFO2, IFI16, IFI27, IFI35, IFI44, IFI44L, IFI6, IFIH1, IFIT1, IFIT2, IFIT3, IFIT5, IFITM1, IFITM2, IFITM3, IFNAR1, IFNGR1, IFNGR2, IFRD1, IFT56, IGF1R, IGF2R, IGSF6, IKBIP, IL10RB, IL13RA1, IL17RA, IL18R1, IL18RAP, IL1B, IL1R1, IL1R2, IL1RAP, IL1RN, IL23A, IL2RB, IL32, IL6R, IL7R, IMPA2, IMPDH1, INHBB, INKA2, INPP4B, IPMK, IQGAP1, IQSEC1, IRAG1, IRAG2, IRAK3, IRF1, IRF2, IRF2BPL, IRF7, IRF9, IRS2, ISG15, ITGA6, ITGAM, ITGAX, ITK, ITM2B, ITPK1, ITPRID2, ITPRIP, JAK2, JAK3, JAML, JDP2, JPT1, JUNB, KATNBL1, KAZN, KBTBD7, KCND1, KCNE1, KCNE3, KCNJ15, KCNJ2, KDM4B, KDM6B, KDM7A, KIAA0040, KIAA0232, KIAA0319, KIAA0319L, KIAA0513, KIAA0825, KIF13A, KIF1B, KIF27, KIF3C, KLF12, KLF5, KLF6, KLF7, KLHDC8B, KLHL2, KLHL21, KLHL3, KLHL8, KLRB1, KLRF1, KLRG1, KLRK1, KPNB1, KREMEN1, KRT23, LAMP2, LARGE2, LAT2, LBH, LBR, LCK, LCN2, LCP1, LDHB, LDLRAP1, LEF1, LGALSL, LHFPL2, LILRA2, LILRA3, LILRA5, LILRA6, LILRB2, LILRB3, LILRB5, LIMK2, LIN7A, LIPN, LITAF, LMNB1, LMO2, LMTK1, LMTK2, LOXHD1, LPAR2, LPCAT2, LPGAT1, LPL, LRCH4, LRFN1, LRG1, LRIG1, LRP10, LRRC25, LRRC4, LRRK2, LRRN1, LRRN3, LRWD1, LSMEM1, LSP1, LSR, LST1, LTB4R, LTBP3, LTBR, LTF, LTK, LY9, LY96, LYN, LYST, LYVE1, MACIR, MAEA, MAK, MAL, MAML3, MAN1C1, MAN2A2, MANSC1, MAOA, MAP1LC3A, MAP2K3, MAP2K6, MAP3K2, MAP3K3, MAP3K5, MAP4K4, MAPK13, MAPK14, MAPK3, MAPKAPK2, MARCKS, MARK2, MAST3, MATK, MBD6, MBOAT1, MBOAT2, MBOAT7, MCEMP1, MCL1, MCTP1, MCTP2, MDM2, MED13L, MED25, MEFV, MEGF9, MGAM, MGRN1, MICAL1, MIDN, MINDY1, MKNK1, MLKL, MLLT3, MME, MMP25, MMP8, MMP9, MNDA, MOB3A, MOSPD2, MPP1, MPPE1, MPZL1, MPZL3, MS4A1, MSL1, MSL3, MSRB1, MSRB2, MTARC1, MTF1, MTHFS, MTMR3, MTX1, MVP, MX1, MX2, MXD1, MXD3, MYBL1, MYBPC3, MYD88, MYO1F, N4BP1, N4BP3, NABP1, NADK, NAIP, NAMPT, NARF, NATD1, NBEAL2, NBN, NCALD, NCF1, NCF2, NCF4, NCOA1, NCOA2, NCOR2, NCR3, NDEL1, NDRG2, NDST1, NECAB2, NEDD9, NELL2, NFAM1, NFE2, NFIL3, NFKBIA, NFKBIZ, NHS, NHSL2, NIBAN1, NIBAN3, NIN, NINJ1, NLGN3, NLRC4, NLRP12, NLRP6, NLRX1, NME8, NMI, NMT2, NOD2, NOG, NOMO3, NOP53, NOTCH1, NPEPL1, NPL, NPM1, NQO2, NR1D1, NR3C2, NR6A1, NRBF2, NRCAM, NRDC, NSFL1C, NSG1, NSUN7, NT5C2, NT5C3A, NT5DC4, NT5E, NTNG2, NUAK2, NUDT16, NUMB, OAS1, OAS3, OASL, OAZ2, OBSCN, OCIAD2, OGFRL1, OLAH, OLFM4, OPLAH, OPRL1, ORAI2, ORM1, ORM2, OS9, OSBPL10, OSBPL11, OSBPL1A, OSBPL2, OSCAR, OSER1, OSGIN2, OSM, OTX1, OXER1, OXNAD1, P2RX1, P2RY13, PACSIN1, PACSIN2, PADI2, PADI4, PAIP2B, PAK1, PANX2, PAQR8, PARP14, PARP8, PARP9, PASK, PATJ, PAX5, PBX2, PCED1B, PCNX1, PCTP, PDK3, PDLIM7, PDXP, PDZD8, PEAK3, PEBP1, PELI1, PELI2, PER1, PFKFB2, PFKFB3, PFKFB4, PGD, PGGHG, PGLYRP1, PGS1, PHC2, PHF12, PHF20L1, PHF21A, PHOSPHO1, PHTF1, PI3, PICALM, PIK3AP1, PILRA, PINK1, PIP4P2, PISD, PKIA, PKN2, PLAGL1, PLAUR, PLB1, PLBD1, PLCB2, PLCG2, PLD4, PLEKHA1, PLEKHB1, PLEKHM1, PLEKHO2, PLIN3, PLIN4, PLIN5, PLOD1, PLSCR1, PLXDC1, PLXDC2, PLXNA2, PLXNC1, PML, PNPLA1, PNRC1, POLR1E, POR, PPM1F, PPP1R12B, PPP1R15A, PPP1R3B, PPP1R3D, PPP2R5A, PPP4R1, PRAG1, PRAM1, PRDM5, PREX1, PRKACB, PRKCD, PRKCQ, PRMT2IP, PROK2, PRR13, PRRG4, PRUNE2, PSTPIP2, PTAFR, PTCH1, PTEN, PTGS2, PTK2B, PTPN12, PTPRCAP, PTPRE, PTPRJ, PTPRN2, PVRIG, PXK, PXN, PYCARD, PYGL, QPCT, QSOX1, QTGAL, R3HDM4, RAB11FIP1, RAB24, RAB27A, RAB30, RAB31, RAB33B, RAB36, RAB3D, RAB5IF, RAB7A, RAF1, RALB, RALBP1, RALGAPA2, RAPGEF2, RAPGEFL1, RARA, RASGRF2, RASGRP1, RASGRP4, RASSF2, RASSF3, RBCK1, RBM47, RBP7, RBPJ, RCAN3, RCN3, RCOR1, REC8, RELL1, RELT, REM2, REPS2, RERE, RESF1, RFX2, RGCC, RGL2, RGL3, RGL4, RGS14, RGS18, RGS19, RGS2, RHOG, RHOH, RICTOR, RIGI, RILPL2, RIPOR2, RIT1, RNASEL, RNF122, RNF13, RNF130, RNF141, RNF144B, RNF149, RNF157, RNF19B, RNF213, RNF24, ROPN1L, RORA, RORC, RP2, RPGRIP1, RPL10A, RPL11, RPL13, RPL13A, RPL17, RPL18, RPL18A, RPL21, RPL22, RPL23A, RPL3, RPL31, RPL34, RPL35, RPL36, RPL36A, RPL4, RPL5, RPL7, RPLP2, RPS17, RPS18, RPS20, RPS23, RPS25, RPS27, RPS27A, RPS29, RPS4X, RPS5, RPS6, RPS6KA1, RPS8, RPSA, RRAGD, RRM2B, RSAD2, RSRP1, RTF2, RTN3, RUBCNL, RXRA, RYBP, S100A11, S100A12, S100A6, S100A8, S100A9, S100B, S100P, S1PR1, S1PR4, SAMD3, SAMD8, SAMD9, SAMD9L, SAMSN1, SAP25, SAP30, SAT1, SBF2, SBNO2, SCARF1, SDCBP, SEC14L1, SECTM1, SELL, SELPLG, SEMA4A, SEMA4B, SEMA4C, SERPINA1, SERPINB1, SERPING1, SFXN5, SH2D1A, SH3BP5L, SH3GLB1, SH3RF3, SH3YL1, SHISA5, SHKBP1, SIDT1, SIGLEC1, SIGLEC14, SIGLEC5, SIGLEC9, SIPA1L1, SIPA1L2, SIRPA, SIRPB1, SIRPB2, SIRPD, SIRPG, SIT1, SKAP1, SKAP2, SLA, SLAMF1, SLC11A1, SLC12A6, SLC12A9, SLC15A3, SLC15A4, SLC16A10, SLC16A3, SLC19A1, SLC1A3, SLC22A1, SLC22A15, SLC22A4, SLC25A37, SLC25A44, SLC26A8, SLC2A14, SLC2A3, SLC31A2, SLC36A1, SLC37A3, SLC40A1, SLC43A2, SLC45A4, SLC49A4, SLC4A10, SLC5A9, SLC6A6, SLC8A1, SLC9A8, SLC9D1, SLCO3A1, SLCO4C1, SLPI, SMAP2, SMARCD3, SMCHD1, SNN, SNX10, SNX11, SNX27, SOCS3, SOD2, SOFU1, SORBS3, SORL1, SORT1, SOS2, SP100, SP110, SPAG9, SPI1, SPIB, SPOCK2, SPOPL, SPP1, SPTLC2, SQOR, SRGAP1, SRGAP2, SRGN, SRPK1, SRXN1, SSH2, SSH3, ST3GAL2, ST3GAL4, ST3GAL6, ST6GAL1, ST6GALNAC2, ST6GALNAC3, ST8SIA4, STAT1, STAT2, STAT3, STAT5B, STAT6, STEAP4, STK40, STMN1, STRBP, STS, STX10, STX11, STX3, STX7, STXBP2, STXBP5, SULF2, SULT1A1, SULT1B1, SUSD6, SVIL, SYTL2, TAFA2, TALDO1, TANC2, TAP1, TASL, TBC1D1, TBC1D14, TBC1D3, TBC1D3F, TBC1D4, TBKBP1, TBXAS1, TC2N, TCEA3, TCF7, TCIRG1, TCL1A, TCN1, TCP11L2, TDP2, TDRD7, TDRD9, TECPR2, TENM1, TESPA1, TET2, TET3, TFE3, TFEB, TGFA, TGFBR3, TGM3, THBD, THBS1, THEMIS, THEMIS2, THOC5, TIFAB, TIMP2, TKT, TLE3, TLE5, TLR1, TLR2, TLR4, TLR5, TLR6, TLR8, TM6SF1, TMCC1, TMCC3, TMEM120A, TMEM121B, TMEM140, TMEM154, TMEM164, TMEM204, TMEM252, TMEM263, TMEM45B, TMEM71, TMEM88, TMEM91, TMUB2, TMX4, TNFAIP2, TNFAIP6, TNFRSF10C, TNFRSF1A, TNFRSF25, TNFSF10, TNFSF13B, TNFSF14, TNRC18, TOM1, TOMM7, TOR1B, TP53I11, TP53INP1, TP53INP2, TPD52L2, TPST1, TRABD2A, TRAFD1, TRANK1, TRAT1, TREM1, TREML2, TRIB1, TRIM21, TRIM22, TRIM25, TRIM5, TRIM6, TRIOBP, TRIQK, TRPM6, TSC22D3, TSEN34, TSHZ3, TSPAN13, TSPAN2, TSPO, TTLL3, TUBA1A, TUBA4A, TUT7, TXN, TYK2, TYMP, TYROBP, UBALD2, UBAP1, UBASH3A, UBE2B, UBE2D1, UBE2L6, UBE2R2, UBE2W, UBN1, UBR2, UBTD1, UBXN2B, ULK1, UNC119, UNC13D, UNC93B1, UPP1, USB1, USP10, USP15, USP32, VASP, VDR, VEGFA, VEGFB, VMP1, VNN1, VNN2, VPREB3, VPS9D1, VSIG1, VSIG4, VSIR, WAS, WBP2, WDFY3, WIPI1, WLS, WSB1, WWC3, XAF1, XCL2, XKR8, XPO6, YIPF1, YOD1, YPEL3, ZBP1, ZBTB16, ZBTB34, ZBTB7B, ZCCHC2, ZDHHC18, ZFP36, ZFYVE16, ZMYND15, ZNF106, ZNF117, ZNF230, ZNF267, ZNF281, ZNF33A, ZNF354A, ZNF438, ZNF467, ZNF516, ZNF608, ZNF746, ZNFX1, ZYX

Column: 41467_2021_23472_MOESM6_ESM.xlsx-Significant_SNPs_in_C1-Unnamed_5; 41467_2021_23472_MOESM6_ESM.xlsx-Significant_SNPs_in_C1-Unnamed_6
Caption: any differences in the genetic contribution of risk alleles known to be associated with pSS1**3**  Supplementary Data 3
Genes (20): DDR1, DDX39B, EGFL8, GPSM3, HLA-B, HLA-C, HLA-DQA1, HLA-DQB1, HLA-DRA, HLA-G, IER3, MICB, NOTCH4, POU5F1, PRRC2A, PSMB9, PSORS1C1, SFTA2, TSBP1, TUBB

Column: 41467_2021_23472_MOESM6_ESM.xlsx-Significant_SNPs_in_C3-Unnamed_5; 41467_2021_23472_MOESM6_ESM.xlsx-Significant_SNPs_in_C3-Unnamed_6
Caption: any differences in the genetic contribution of risk alleles known to be associated with pSS1**3**  Supplementary Data 3
Genes (5): BTNL2, DDX39B, HLA-C, HLA-DQA1, HLA-DRA
